Source: Rummagene, which extracts columns of genes from supplementary tables. Genes are given as human symbols even where the study used another organism, and not in the table's order.

Genes (969): ABCA5, ABCC5, ABCF1, ABHD17A, ABI3BP, ABL1, ACACA, ACADM, ACO1, ACTN4, ACTR3, ADAM12, ADAM17, ADAR, ADNP, ADRM1, ADSS2, AGPAT4, AKIP1, AKIRIN2, AKR1B1, ALDH1A3, ALDH3A2, ALMS1, ALPK2, ANGPT1, ANKHD1, ANKIB1, ANKRD13D, ANKRD44, ANKRD9, ANO6, ANXA11, ANXA2, AP2A2, AP2M1, AP3M1, ARAP1, ARF3, ARHGAP22, ARHGEF28, ARIH1, ARL2, ARL5B, ARL6IP6, ARMC5, ARPC1A, ARPC5L, ASCC2, ASF1A, ASPH, ATF4, ATF5, ATG14, ATG16L1, ATG16L2, ATG4A, ATG7, ATP2B4, ATP5PD, ATP6V1A, ATP9A, ATXN10, ATXN7L3, AVPR2, AXL, AZI2, B3GLCT, B4GALT5, BABAM2, BAD, BAG6, BBX, BCAR3, BCL2, BCL6, BDKRB1, BIRC2, BIRC3, BIRC6, BMI1, BMS1, BOD1, BRWD1, BTAF1, C12orf75, C16orf95, C19orf53, C1RL, C1S, C1orf198, C2orf15, CAB39, CACNB2, CAPNS1, CAPRIN1, CAPZB, CARS2, CAVIN1, CBX3, CCDC137, CCDC57, CCDC85B, CCDC88A, CCDC97, CCNL1, CCR10, CCT6A, CD82, CDC123, CDC27, CDC37, CDC42BPB, CDCA5, CDK5R1, CDK5RAP1, CDK5RAP2, CDKN1C, CDV3, CEBPB, CELF1, CEMIP2, CENPN, CEP120, CEP162, CEP350, CEP57L1, CEP89, CFAP251, CFDP1, CHCHD3, CHD8, CHKA, CHLSN, CHMP7, CHTOP, CIP2A, CIRBP, CLIC1, CLIC4, CLNS1A, CLOCK, CLPB, CLPX, CLUH, CLVS1, CMTR1, CNBP, CNIH1, CNN3, CNST, CNTNAP1, CNTROB, COA1, COL24A1, COL27A1, COL6A2, COMMD10, COPB1, COPRS, COTL1, CPOX, CPPED1, CREBBP, CRIM1, CRISPLD2, CSF1, CSNK1A1, CSNK1G2, CSNK2A1, CSRNP2, CSTF2, CTBP2, CTCF, CTDSP2, CTHRC1, CTNNBL1, CUL2, CUL3, CXCL8, CYBRD1, CYC1, CYLD, CYP26B1, DAXX, DCBLD1, DCLK2, DCTN2, DCUN1D1, DDX10, DDX39A, DDX3X, DEAF1, DEF6, DENND4A, DGKD, DGLUCY, DHCR7, DHX30, DHX38, DLG4, DMXL2, DNAJB6, DNAJC4, DNAJC7, DNER, DNMT1, DOCK10, DOCK2, DOK3, DPH6, DRAM1, DRAP1, DST, DTWD1, DUT, DYNC1H1, DYNLRB1, DYRK1A, DZIP3, E2F1, EBF3, EBNA1BP2, ECPAS, EDEM1, EED, EEF1A1, EEF2, EFHD2, EGFR, EIF2B5, EIF2S3, EIF3H, EIF4A2, EIF5, EIF5A, ELAVL1, ELK3, ELK4, ELL, ELOVL5, ELP3, EML1, ENO3, ENOX1, EPAS1, EPB41L1, EPB41L2, ERC1, ERCC6L, ERI2, ETS1, EVA1C, EXOC2, EXOC4, EXTL3, FAAP20, FAHD2A, FAM168B, FAM193B, FAM199X, FAM53B, FANCC, FAP, FARS2, FBXL13, FBXO11, FBXO32, FDFT1, FDXR, FHAD1, FKBP15, FLCN, FLNA, FMN1, FMNL2, FNIP1, FOSL2, FOXJ3, FOXK1, FOXL1, FOXM1, FOXO3, FOXP1, FPGS, FRMD6, FRS2, FTH1, FTSJ3, FUBP3, FYB1, G3BP1, GABARAPL2, GADD45A, GALNT10, GAPVD1, GAS1, GASK1B, GATD3, GDF15, GEMIN6, GGA1, GIGYF2, GLCCI1, GLRX3, GLS, GMEB2, GNAI2, GNB1, GNPAT, GPATCH2L, GPKOW, GPSM3, GRB10, GREM1, GRIPAP1, GRSF1, GSR, GSTO1, GTF2A1, GTF2F2, GTF3A, HAPSTR1, HDDC3, HEATR3, HEBP1, HERC3, HEXA, HEXD, HIBCH, HIVEP2, HLA-A, HMCES, HMGA1, HMGB1, HMGCS1, HMGXB4, HNRNPA2B1, HNRNPC, HNRNPDL, HNRNPH3, HNRNPK, HNRNPL, HNRNPU, HNRNPUL1, HOOK2, HOXB3, HOXC5, HSP90AA1, HSP90AB1, HSPA1A, HSPA1L, HSPB8, ICAM1, IDH3B, IFIT3, IFT122, IFT140, IKBKB, IKBKG, IL10RB, IL16, IL20RB, IL32, IL34, IL4I1, ILF3, ING1, INPP5B, INTS3, IPO9, IQGAP1, IRF2, IRF2BP2, IST1, ISY1, ITGB1BP1, ITPKB, ITPR2, ITSN1, IWS1, JADE2, JAK1, JARID2, JAZF1, JMJD6, KANSL3, KBTBD4, KCTD10, KDM1A, KDM2A, KDM3A, KDM3B, KDM5A, KGD4, KIAA0232, KIF22, KIRREL1, KLF10, KLF6, KLF9, KLHL21, KYNU, L1CAM, LAMC2, LARP1, LARP4B, LARP7, LASP1, LATS2, LEMD2, LHFPL2, LIF, LIMA1, LIPA, LMNA, LMO4, LPAR1, LPXN, LRCH1, LRCH3, LRP12, LRRC14, LRRC75A, LRRFIP1, LSS, LTBP4, LTBR, LUC7L, LYPD6, LYPLAL1, LYRM4, LZTR1, LZTS2, MAD1L1, MAGOH, MALT1, MAMDC2, MAML1, MAML2, MANBAL, MAP2K1, MAP4, MAP4K4, MAP7D1, MAPKAP1, MAPKAPK3, MAPRE1, MAPRE3, MARF1, MASTL, MBD3, MBNL1, MCMBP, MCTP1, MED13L, MED18, MED27, MED8, MEGF6, MESD, METTL13, METTL16, METTL3, METTL4, MEX3A, MFSD11, MGAT5, MIB1, MIDEAS, MIDN, MIEF1, MIPEP, MITD1, MKNK2, MKRN2, MLF2, MLLT1, MMP1, MOB1B, MORF4L1, MORF4L2, MPHOSPH10, MPLKIP, MRC2, MRPL13, MRPL33, MRPL37, MRPL44, MRPS22, MRRF, MSH2, MSL1, MTBP, MTDH, MTHFD1, MTHFR, MTMR2, MTMR6, MTMR7, MTRR, MXD3, MYEOV, MYH9, MYL12A, MYLK, MYO1B, MYO1E, MYOF, N4BP1, NAA15, NAA20, NAA50, NAB1, NACC2, NAP1L1, NAP1L4, NARS1, NAT10, NBEAL1, NCBP1, NDUFA10, NDUFAF1, NDUFAF4, NDUFAF6, NDUFB3, NDUFC1, NDUFS3, NECAP2, NEDD4, NELFA, NELFCD, NFIX, NFKB1, NFKB2, NFKBIA, NFKBIE, NIBAN2, NIPBL, NMI, NMNAT2, NOL10, NOL9, NOP58, NR1D2, NR3C1, NRAS, NRCAM, NRDC, NRF1, NRP1, NSD2, NSFL1C, NSL1, NSMAF, NSMCE2, NSUN3, NTHL1, NTM, NUDCD3, NUDT15, NUDT5, NUF2, NUFIP2, NUMA1, NUP155, NUP58, NUP88, NYNRIN, OAS3, OBSCN, OLA1, OPTN, ORC3, OSBPL2, OXLD1, PA2G4, PABPC1L, PABPC4, PAF1, PAN2, PANX1, PARVB, PATZ1, PAXBP1, PBX2, PCBP1, PCBP2, PCDH9, PCNX1, PCYT1A, PDCD7, PDE12, PDE3A, PDE7B, PDGFD, PDGFRA, PDHX, PFKFB3, PFN1, PGS1, PHF13, PHKB, PHLPP1, PI4K2B, PI4KA, PIEZO1, PIK3C2A, PIK3R1, PIR, PISD, PKD1L1, PLCB3, PLCG1, PLEKHA6, PLEKHO2, PLXNB2, PMF1, PNPLA3, POC1A, POGZ, POLA2, POLM, POLQ, POLR1C, POLR1D, POLRMT, POMP, PPID, PPIF, PPIH, PPM1G, PPP1CA, PPP2R1B, PPP2R2A, PPP2R5E, PPP3R1, PPP4C, PPP4R3A, PPP6R3, PRDM10, PRDX1, PRELID1, PREPL, PRICKLE2, PRIM2, PRIMPOL, PRKAB2, PRKAR1A, PRKAR2A, PRKD1, PRKDC, PRMT3, PRPF3, PRPF38B, PSAP, PSAT1, PSMA7, PSMB7, PSMD1, PTBP1, PTEN, PTMA, PTP4A2, PTPN11, PTPN12, PTPRQ, PTX3, QTRT1, RAB11A, RAB31, RAB32, RAB35, RAB3D, RABEP1, RABL3, RAC1, RACK1, RAD23B, RAD51, RALB, RALY, RAP1GAP, RARA, RARB, RAVER1, RBM15, RBM19, RBM33, RBMS1, RCAN1, RCC2, RCHY1, RCOR1, RDX, RECQL4, RELA, RELB, REPIN1, RERG, RFC1, RFX8, RGS12, RGS3, RHOA, RICTOR, RILPL2, RIN2, RMI1, RND3, RNF130, RNF213, RNF38, ROBO4, ROCK1, ROR1, ROS1, RPAP3, RPL10A, RPL19, RPL26, RPL3, RPL30, RPL35, RPL36, RPL37A, RPL38, RPL39L, RPL6, RPL7, RPL7A, RPS25, RPS6KA1, RPS6KA4, RPS9, RPTOR, RRP1B, RTEL1, RTTN, S1PR3, SAFB, SAFB2, SBNO1, SBNO2, SCAMP2, SCAND1, SCRN1, SDC4, SEC22C, SEC23IP, SEMA3C, SEMA3F, SENP5, SEPHS1, SF3B1, SFPQ, SGPL1, SGPP1, SH2B3, SH3BP2, SH3GL1, SH3TC1, SHROOM2, SIPA1L3, SIRAL2, SIX5, SKP1, SLC12A4, SLC1A1, SLC25A32, SLC39A10, SLC39A14, SLC43A2, SLC44A1, SLC4A1AP, SLC4A7, SLC75A1, SLC7A8, SLC9A6, SLCO3A1, SLFN5, SMAP2, SMC2, SMCHD1, SMG5, SMG9, SMURF1, SMYD3, SNRPA1, SNX18, SNX8, SNX9, SOD2, SP110, SP140, SPECC1, SPECC1L, SPEG, SPOCK1, SPRING1, SPSB1, SQLE, SQSTM1, SREK1, SRSF7, SSBP4, SSRP1, ST13, STAG1, STAT3, STAU2, STIMATE-MUSTN1, STK24, STK32C, STMN1, STRN, STX16, SUGCT, SUMO2, SUMO3, SUPT16H, SURF4, SWAP70, SYMPK, SYNCRIP, SZT2, TAB1, TAF1, TAF12, TANC1, TANK, TAOK2, TAPBP, TAX1BP1, TBC1D14, TBC1D22A, TBC1D5, TBC1D8, TBK1, TBX3, TCF12, TCHP, TDO2, TEAD1, TELO2, TFB2M, TFE3, TG, TGM2, THAP4, THBS1, THUMPD2, TIMM29, TIMP2, TJP2, TLE4, TLK1, TLN1, TLN2, TM2D3, TMED2, TMEM119, TMEM131, TMEM132A, TMEM14A, TMEM14B, TMEM218, TNFAIP2, TNIP1, TNKS2, TNPO1, TNPO3, TNRC6A, TOB2, TOP2B, TOR1B, TP53, TP53I3, TPM1, TPM4, TRA2B, TRAF2, TRAP1, TRAPPC4, TRERF1, TRIB2, TRIM2, TRIM32, TRIM37, TRIM47, TRIM6, TRIP12, TRIR, TRRAP, TUBA1C, TUBB6, TUBGCP2, TUT7, TWF1, TXLNA, TXNDC9, TXNRD1, TYK2, UBC, UBE2D3, UBE2G1, UBE2G2, UBE2H, UBE2I, UBE2J2, UBP1, UBR4, UBTF, UBXN1, UBXN7, URB1, URGCP, USP24, USP25, USP4, USP40, UTP11, UTP4, VAV3, VCL, VGLL4, VIM, VIRMA, VPS29, VPS35L, VPS37B, VPS9D1, WAC, WDFY2, WDR37, WDR6, WDR74, WDR81, WRAP53, WTAP, XDH, XPC, XRCC6, XRN2, YAP1, YME1L1, ZBTB35, ZBTB38, ZBTB40, ZBTB43, ZC3H12A, ZC3H15, ZC3H18, ZC3HAV1, ZDHHC1, ZFP36, ZFP36L1, ZFR, ZGPAT, ZMYND8, ZNF18, ZNF276, ZNF407, ZNF511, ZNF623, ZNF672, ZNF772, ZNF775, ZNF787
Column: 41467_2019_11510_MOESM8_ESM.xlsx-Sig_Up_Hs578T_-_NFkB-Gene_Name
Caption: genes DE upon PAK4 knockdown (Fig. 5a and Supplementary Fig. 5a and Supplementary Data **5 an**)  Supplementary Data 5

Genes (1189): ABCA13, ABCC1, ABCG2, ABHD12, ABHD2, ABLIM1, ACOT8, ACTN1, ADAM19, ADAM9, ADAMTS12, ADAMTS3, ADCY9, ADD3, ADGRL2, ADGRL3, AFAP1, AFAP1L2, AFDN, AFF3, AGO4, AGTR1, AHCY, AHCYL1, AHI1, AHR, AJUBA, AK5, AKAP13, AKT3, AMMECR1, ANG, ANGPTL2, ANK1, ANK2, ANKRD11, ANKRD28, ANKS1B, ANKS6, ANO10, ANTXR1, APBB2, APBB3, APLP2, APOLD1, APP, ARCN1, ARF4, ARFGAP1, ARFGEF1, ARHGAP1, ARHGAP18, ARHGAP26, ARHGAP31, ARHGAP44, ARHGEF10L, ARHGEF18, ARHGEF3, ARHGEF37, ARHGEF7, ARID1A, ARID1B, ARID2, ARID5B, ARL6IP5, ARNT2, ARRDC3, ARSB, ARSG, ARSJ, ARTN, ASAP1, ASAP2, ASCC3, ASXL1, ATG4D, ATL1, ATOH8, ATP13A3, ATP1A1, ATP1B1, ATP1B3, ATP8A2, ATP8B1, ATRNL1, AVL9, B3GNT5, B4GALT1, B4GALT3, BACH1, BAZ2A, BCAS3, BCL10, BCL2L1, BCL9L, BCOR, BDNF, BGN, BHLHE41, BLCAP, BLTP3A, BLVRA, BMAL2, BMERB1, BMP1, BMPER, BMPR1B, BNIP3L, BOK, BRAF, BRMS1L, BSDC1, BTBD10, BTBD3, BTBD9, BTD, BTG1, BTRC, BZW2, C11orf68, C12orf60, C12orf76, C14orf132, C1QTNF1, C5orf63, C6orf62, CACNA2D1, CACNB4, CADM1, CALB2, CALD1, CALM2, CAMK1D, CAMK2D, CAMK4, CAMKMT, CAMTA1, CANT1, CARM1, CASP2, CAV2, CBFA2T2, CBL, CCBE1, CCDC149, CCDC186, CCDC50, CCDC6, CCDC80, CCN1, CCNG2, CCNO, CCNT2, CCSER2, CD101, CD109, CD44, CD55, CD58, CD83, CD99L2, CDC42EP2, CDC42SE2, CDH11, CDH13, CDH2, CDHR3, CDK12, CDK13, CDK14, CDK17, CDK6, CDKL1, CDKN2B, CDR2, CEBPD, CEMIP, CERS5, CHCHD6, CHFR, CHIC2, CHID1, CHPT1, CHRM3, CITED2, CKAP4, CLCN5, CLEC16A, CLIP1, CLIP2, CLPTM1L, CLSTN2, CMAS, CMTM7, CNGA3, CNTN5, COBLL1, COG6, COG7, COL13A1, COL14A1, COL1A1, COL22A1, COL3A1, COL4A1, COL4A2, COL8A1, COLEC12, COQ10B, CORO2B, CPEB2, CPNE4, CPNE8, CPQ, CREB1, CREB3, CRMP1, CRPPA, CRTAP, CSGALNACT1, CSMD1, CTIF, CTNNBIP1, CTNND1, CUX1, CXCL12, CYB5R3, CYP4X1, DAAM2, DAB2, DAB2IP, DAP, DAPK2, DBT, DCAF5, DCAF7, DCBLD2, DDAH1, DDX19A, DENND2A, DENND2B, DENND3, DENND5B, DESI1, DGKA, DGKG, DGKI, DHRS3, DHRS7, DIAPH3, DIP2C, DISC1, DIXDC1, DLG1, DMD, DMTN, DNAH2, DNAJC16, DNAJC21, DNM2, DOCK1, DOCK4, DOCK7, DOP1B, DOT1L, DPY19L3, DR1, DRP2, DSE, DSEL, DUSP16, DUSP28, DUSP5, DUSP6, DYM, DYNC1LI2, DYRK2, DZIP1, E2F7, ECE1, EDIL3, EEFSEC, EFCAB14, EFHC1, EFNA5, EFNB2, EGR2, EHD1, EHD4, EIF2AK3, EIF4E3, ELOVL2, ELOVL7, ELP1, EML2, ENAH, ENOX2, ENPEP, ENPP1, ENTREP1, EPB41, EPG5, EPHA4, EPS8, ERCC1, ERGIC1, ERRFI1, ESYT1, ESYT2, ETFA, ETS2, ETV1, ETV4, EVA1A, EVI5, EVL, EXOC6B, EXT1, F2RL1, FAM107B, FAM114A1, FAM13A, FAM20B, FAM234B, FAM89A, FASTKD4, FAT3, FAT4, FBLN1, FBLN7, FBN1, FBN2, FBRS, FBXL17, FBXL2, FBXL5, FBXL7, FBXO21, FBXW8, FERMT2, FGF2, FGFBP3, FGFR1, FHL2, FIP1L1, FJX1, FKBP11, FKBP14, FLOT1, FN1, FNBP1L, FNDC3A, FNDC3B, FNTA, FOXN3, FOXO1, FRMD4A, FRMD5, FRRS1, FSCN1, FTO, FYCO1, FYN, FZD4, FZD6, FZD9, GABBR1, GALNT1, GALNT16, GALNT18, GALNT2, GALNT7, GARRE1, GARS1, GAS6, GATAD2A, GBE1, GCNT2, GDI2, GHR, GIPR, GLIPR2, GLIS2, GLIS3, GLT8D2, GNAQ, GNAS, GNB5, GNG2, GNPTAB, GOLGA4, GOLGA7, GOLGB1, GPR137, GPR137C, GPR162, GPR176, GRB2, GRHL1, GRIK2, GRK5, GSK3B, GSN, GTF2E1, GUCD1, GUCY1A2, GULP1, GXYLT2, HDGFL3, HDLBP, HECW2, HEG1, HERC6, HES1, HGSNAT, HHIP, HINT3, HIPK3, HLA-B, HLCS, HMCN1, HMGA2, HMOX2, HOMER1, HOXC8, HPS6, HRH1, HS2ST1, HS3ST1, HTR7, IDH3A, IER3, IER5, IFFO2, IFNAR1, IFNGR2, IFT46, IGF2BP2, IGF2R, IGFBP3, IGFBP4, IKZF2, IL13RA1, IL17RA, IL17RD, IL4R, IL6R, IL6ST, INKA2, INPP5A, INPP5F, IPPK, IQSEC2, IRAG1, ISG20L2, ISM1, ISOC1, ISOC2, ITGA1, ITGA11, ITGA4, ITGB1, ITGB5, ITGBL1, ITPK1, ITPRID2, IVD, JADE1, JAGN1, JCAD, JDP2, JUND, JUP, KAT6A, KBTBD2, KCMF1, KCNK2, KCNN3, KCNS3, KCTD11, KCTD16, KCTD9, KDM4B, KHNYN, KIAA1217, KIAA1328, KIAA1671, KIF13A, KIF1B, KIRREL3, KLF12, KLF13, KLF7, KLHL29, KLHL36, KLHL5, KMT2C, KMT2E, KMT5A, KMT5B, KMT5C, KRIT1, KRT80, LAMA2, LAMA3, LAMA4, LAMB1, LAMC1, LAMP3, LARGE1, LARP1B, LAYN, LBH, LCOR, LDB2, LDLRAD3, LDLRAD4, LEF1, LEPROTL1, LHFPL6, LHX9, LIMS2, LITAF, LMNTD1, LMOD1, LNX1, LNX2, LONRF1, LPAR3, LPCAT1, LRIG1, LRRC7, LRRC8A, LRRC8C, LSAMP, LTBP1, LUZP2, MAFG, MAMLD1, MAN1A1, MAN1A2, MANBA, MAP1B, MAP2K3, MAP2K4, MAP3K7, MAP3K8, MAP3K9, MAP4K3, MAP7, MAPK1, MAPK14, MAPK8, MAPKAPK2, MARK3, MAST4, MATN2, MAZ, MB21D2, MBD5, MCC, MCEE, MCF2L2, MCFD2, MCL1, MDC1, MEAK7, MECOM, MECR, MED12L, MED13, MED28, MED29, MEF2A, MEGF10, MEIS1, MET, METRNL, MEX3C, MFAP3, MFGE8, MFHAS1, MGLL, MICAL2, MICALL1, MICU3, MIER2, MITF, MKLN1, MLXIP, MMP16, MN1, MOAP1, MOB3A, MOXD1, MPDU1, MPZL1, MRPS24, MSI2, MSN, MSRB2, MSRB3, MSTO1, MTCL1, MTCL2, MTHFD1L, MTMR10, MTURN, MVB12B, MXRA7, MYLK2, MYO10, MYO1C, MYO1D, MYO5B, N4BP2L1, NAALADL2, NALCN, NALF1, NARF, NAV1, NAV2, NBAS, NCAM2, NCEH1, NCK1, NCK2, NCOA1, NCOA2, NCOA6, NCOR2, NDNF, NDST1, NECAP1, NECTIN1, NEDD9, NEGR1, NEK6, NEO1, NFAT5, NFATC3, NFIB, NFIC, NFKBIZ, NGF, NHS, NIPAL2, NLK, NLN, NME4, NME7, NMT2, NOTCH2, NPAS2, NPHP3, NR2F2, NREP, NRG1, NRP2, NRXN3, NT5C2, NT5DC3, NTN1, NUAK1, NUAK2, NUCB2, NUP214, NXN, ODR4, OPA3, ORMDL2, OSBPL6, OSGIN2, OTUD5, OTULINL, P3H2, P4HA2, PABPC1, PAG1, PALLD, PAN3, PAPPA, PAPSS2, PAQR5, PARD3B, PARP1, PBX1, PC, PCDH7, PCDHGA1, PCDHGA3, PCDHGA4, PCDHGA6, PCDHGA9, PCDHGB1, PCDHGB2, PCDHGB7, PCDHGC3, PCLO, PCNX2, PCNX4, PCTP, PDE10A, PDE4D, PDE5A, PDE7A, PDE8A, PDGFC, PDGFRL, PDIA5, PDLIM1, PDLIM2, PDLIM3, PDLIM4, PDLIM5, PDLIM7, PDP1, PDZD2, PDZRN3, PEAK1, PEDS1, PGAM1, PGAP1, PGM2L1, PGRMC2, PHACTR2, PHACTR4, PHF2, PHF21A, PHKA2, PHLDB2, PHTF2, PID1, PIEZO2, PIGN, PIGX, PIK3CA, PINK1, PIP4K2A, PITPNA, PJA2, PKD1, PKD2, PKDCC, PKIG, PKM, PKNOX2, PKP4, PLAAT3, PLAG1, PLAU, PLAUR, PLCB1, PLCB4, PLCE1, PLCL2, PLCXD2, PLCXD3, PLEKHA4, PLEKHA8, PLEKHG3, PLEKHO1, PLK3, PLXNA2, PLXNA4, PNISR, POLR3GL, POMGNT1, POU2F2, PPARA, PPFIA1, PPFIBP1, PPM1B, PPM1H, PPM1M, PPOX, PPP1R13B, PPP1R15A, PPP1R3B, PPTC7, PRDM2, PREX1, PRICKLE1, PRKAG2, PRKCA, PRKG1, PROSER2, PRPSAP2, PRRX2, PRSS21, PSEN1, PSEN2, PSKH1, PSME4, PSORS1C1, PSPH, PTCH1, PTGES3L, PTGFRN, PTHLH, PTK2, PTMS, PTPRB, PTPRG, PTPRJ, PTPRK, PTPRM, PTRH1, PXDC1, PXDN, PXK, R3HDM2, RAB11FIP5, RAB13, RAB24, RAB27B, RAB9A, RABAC1, RABGAP1, RALA, RAP1B, RAPGEF1, RAPGEF2, RAPGEF4, RAPGEF5, RAPGEF6, RAPH1, RASD2, RASGRP1, RASGRP3, RASL11A, RBMS3, RBPJ, RBPMS, RCN1, RDH11, RECK, RELL1, RERE, REV3L, RGL1, RGS6, RHBDD2, RHNO1, RHOBTB3, RIC1, RIN3, RIOX2, RND1, RNF144A, RNF144B, RNF145, RNF180, RNF185, RNLS, ROBO1, ROBO2, RPAIN, RPS6KA2, RPS6KA5, RRAS, RSPRY1, RSRP1, RTL3, RUNX1, RUNX1T1, RUVBL1, RYK, S100A10, S100A11, S100A13, SACS, SAMD12, SAMD4A, SAMD9, SAR1A, SATB1, SCAF1, SCD5, SCMH1, SCP2, SDF4, SDK1, SEC24D, SEC61A1, SECISBP2, SEL1L, SEL1L3, SELENOS, SEMA3A, SEMA3D, SEMA4F, SEMA5A, SEMA7A, SEPTIN11, SEPTIN8, SERGEF, SERPINE1, SERPINH1, SERTAD2, SETBP1, SETD3, SETD5, SETD9, SF3B2, SGCD, SGCE, SGIP1, SGMS1, SGTB, SH2D4A, SH3BGRL2, SH3BP4, SH3PXD2A, SH3PXD2B, SH3RF2, SH3RF3, SHARPIN, SHROOM3, SHTN1, SIAH2, SIK2, SIM2, SIMC1, SIPA1L2, SKIL, SLAIN2, SLC11A2, SLC17A5, SLC1A7, SLC20A2, SLC22A5, SLC25A22, SLC25A43, SLC2A1, SLC2A13, SLC2A8, SLC30A9, SLC31A1, SLC35G1, SLC37A3, SLC38A1, SLC38A2, SLC39A11, SLC39A8, SLC41A2, SLC4A4, SLC7A6, SLC8A1, SLC9A1, SLC9A8, SLCO2A1, SLMAP, SMAD2, SMAD3, SMAD6, SMARCD3, SMCO4, SMIM14, SNAP23, SND1, SNTA1, SNX15, SNX24, SNX27, SNX29, SOCS5, SORBS2, SORCS2, SORL1, SOS1, SOX9, SPARC, SPATA6L, SPIDR, SPRED2, SPRY1, SPTBN1, SPTLC1, SRC, SRCAP, SRGAP3, SS18L1, SSH1, SSH2, SSPN, SSUH2, ST3GAL1, ST3GAL2, ST3GAL3, ST6GALNAC3, ST7, STAC, STARD8, STC2, STEAP1B, STK38, STK39, STK40, STT3B, STX12, SUFU, SULF1, SUMF1, SUSD6, SUV39H2, SVEP1, SVIL, SYNE1, SYNJ2, SYNPO, SYNPO2, SYTL2, TAB2, TAB3, TACC1, TAF4B, TANC2, TAOK1, TBC1D1, TBC1D22B, TBC1D2B, TBX2, TCF4, TCF7L2, TCOF1, TECPR1, TECPR2, TENM3, TESK2, TET2, TET3, TEX2, TFEB, TGFB1, TGFB2, TGFBI, TGFBR2, TGFBR3, TGOLN2, THSD4, TIAM1, TICAM1, TIMP1, TLE1, TLR1, TM2D2, TM4SF1, TM9SF4, TMC7, TMEM150C, TMEM156, TMEM165, TMEM171, TMEM182, TMEM184B, TMEM223, TMEM245, TMEM248, TMEM44, TMEM45A, TMEM63C, TMEM87B, TMEM8B, TMTC1, TNC, TNFAIP8, TNFRSF10A, TNFRSF10B, TNFSF12, TNIK, TNRC6C, TNS1, TNS3, TOR1AIP1, TOX4, TP53I11, TPCN1, TPD52L1, TPP2, TPST1, TRABD2A, TRAK1, TRAM2, TRAPPC9, TRIM38, TRIM56, TRMT9B, TRPC4, TSC22D3, TSPAN18, TSPAN3, TSPAN5, TTC17, TTC28, TTC7A, TTLL11, TTLL4, TTLL7, TUFT1, TXN2, TXNDC5, TXNL4A, UBAC2, UBALD2, UBASH3B, UBE2E2, UBE2F, UBE3B, UBL3, UBXN11, UGCG, UNC5C, UQCC1, UQCC6, USP10, USP22, USP31, USP46, USP47, USP53, USP9X, UST, UTRN, VAC14, VANGL1, VASN, VEGFC, VEZT, VMA21, VMP1, VOPP1, VPS13B, VPS13D, VPS41, VSTM2L, VTI1B, VWA8, WARS1, WASF2, WASL, WBP11, WDPCP, WIPI1, WIZ, WLS, WNT5A, WSB2, WWC2, WWTR1, XKR6, XPNPEP1, XPO6, XXYLT1, XYLT1, YAE1, YAF2, YIPF2, YIPF3, YPEL5, ZBED11, ZBTB22, ZBTB7B, ZC3H12C, ZDHHC13, ZDHHC14, ZDHHC7, ZER1, ZFP64, ZFP91, ZFPM2, ZFYVE9, ZKSCAN1, ZMIZ1, ZNF302, ZNF365, ZNF462, ZNF529, ZNF532, ZNF546, ZNF605, ZNF608, ZNF609, ZNF641, ZNF703, ZNF704, ZNF710, ZSWIM4, ZYG11B
Column: 41467_2019_11510_MOESM8_ESM.xlsx-Sig_Down_Hs578T_-_NFkB-Ensembl_ID; 41467_2019_11510_MOESM8_ESM.xlsx-Sig_Down_Hs578T_-_NFkB-Ensembl_ID2
Caption: genes DE upon PAK4 knockdown (Fig. 5a and Supplementary Fig. 5a and Supplementary Data **5 an**)  Supplementary Data 5

Genes (1192): ABCA13, ABCC1, ABCG2, ABHD12, ABHD2, ABLIM1, ACOT8, ACTN1, ADAM19, ADAM9, ADAMTS12, ADAMTS3, ADCY9, ADD3, ADGRL2, ADGRL3, AFAP1, AFAP1L2, AFDN, AFF3, AGO4, AGTR1, AHCY, AHCYL1, AHI1, AHR, AJUBA, AK5, AKAP13, AKT3, AMMECR1, ANG, ANGPTL2, ANK1, ANK2, ANKRD11, ANKRD28, ANKS1B, ANKS6, ANO10, ANTXR1, APBB2, APBB3, APLP2, APOLD1, APP, ARCN1, ARF4, ARFGAP1, ARFGEF1, ARHGAP1, ARHGAP18, ARHGAP23, ARHGAP26, ARHGAP31, ARHGAP44, ARHGEF10L, ARHGEF18, ARHGEF3, ARHGEF37, ARHGEF7, ARID1A, ARID1B, ARID2, ARID5B, ARL6IP5, ARNT2, ARRDC3, ARSB, ARSG, ARSJ, ARTN, ASAP1, ASAP2, ASCC3, ASXL1, ATG4D, ATL1, ATOH8, ATP13A3, ATP1A1, ATP1B1, ATP1B3, ATP8A2, ATP8B1, ATRNL1, AVL9, B3GNT5, B4GALT1, B4GALT3, BACH1, BAZ2A, BCAS3, BCL10, BCL2L1, BCL9L, BCOR, BDNF, BGN, BHLHE41, BLCAP, BLTP3A, BLVRA, BMAL2, BMERB1, BMP1, BMPER, BMPR1B, BNIP3L, BOK, BRAF, BRMS1L, BSDC1, BTBD10, BTBD3, BTBD9, BTD, BTG1, BTRC, BZW2, C11orf68, C12orf60, C12orf76, C14orf132, C1QTNF1, C5orf63, C6orf62, CACNA2D1, CACNB4, CADM1, CALB2, CALD1, CALM2, CAMK1D, CAMK2D, CAMK4, CAMKMT, CAMTA1, CANT1, CARM1, CASP2, CAV2, CBFA2T2, CBL, CCBE1, CCDC149, CCDC186, CCDC50, CCDC6, CCDC80, CCN1, CCNG2, CCNO, CCNT2, CCSER2, CD101, CD109, CD44, CD55, CD58, CD83, CD99L2, CDC42EP2, CDC42SE2, CDH11, CDH13, CDH2, CDHR3, CDK12, CDK13, CDK14, CDK17, CDK6, CDKL1, CDKN2B, CDR2, CEBPD, CEMIP, CERS5, CHCHD6, CHFR, CHIC2, CHID1, CHPT1, CHRM3, CITED2, CKAP4, CLCN5, CLEC16A, CLIP1, CLIP2, CLPTM1L, CLSTN2, CMAS, CMTM7, CNGA3, CNTN5, COBLL1, COG6, COG7, COL13A1, COL14A1, COL1A1, COL22A1, COL3A1, COL4A1, COL4A2, COL8A1, COLEC12, COQ10B, CORO2B, CPEB2, CPNE4, CPNE8, CPQ, CREB1, CREB3, CRMP1, CRPPA, CRTAP, CSGALNACT1, CSMD1, CTIF, CTNNBIP1, CTNND1, CUX1, CXCL12, CYB5R3, CYP4X1, DAAM2, DAB2, DAB2IP, DAP, DAPK2, DBT, DCAF5, DCAF7, DCBLD2, DDAH1, DDX19A, DENND2A, DENND2B, DENND3, DENND5B, DESI1, DGKA, DGKG, DGKI, DHRS3, DHRS7, DIAPH3, DIP2C, DISC1, DIXDC1, DLG1, DMD, DMTN, DNAH2, DNAJC16, DNAJC21, DNM2, DOCK1, DOCK4, DOCK7, DOP1B, DOT1L, DPY19L3, DR1, DRP2, DSE, DSEL, DUSP16, DUSP28, DUSP5, DUSP6, DYM, DYNC1LI2, DYRK2, DZIP1, E2F7, ECE1, EDIL3, EEFSEC, EFCAB14, EFHC1, EFNA5, EFNB2, EGR2, EHD1, EHD4, EIF2AK3, EIF4E3, ELOVL2, ELOVL7, ELP1, EML2, ENAH, ENOX2, ENPEP, ENPP1, ENTREP1, EPB41, EPG5, EPHA4, EPS8, ERCC1, ERGIC1, ERRFI1, ESYT1, ESYT2, ETFA, ETS2, ETV1, ETV4, EVA1A, EVI5, EVL, EXOC6B, EXT1, F2RL1, FAM107B, FAM114A1, FAM13A, FAM20B, FAM234B, FAM89A, FASTKD4, FAT3, FAT4, FBLN1, FBLN7, FBN1, FBN2, FBRS, FBXL17, FBXL2, FBXL5, FBXL7, FBXO21, FBXW8, FERMT2, FGF2, FGFBP3, FGFR1, FHL2, FIP1L1, FJX1, FKBP11, FKBP14, FLOT1, FN1, FNBP1L, FNDC3A, FNDC3B, FNTA, FOXN3, FOXO1, FRMD4A, FRMD5, FRRS1, FSCN1, FTO, FYCO1, FYN, FZD4, FZD6, FZD9, GABBR1, GALNT1, GALNT16, GALNT18, GALNT2, GALNT7, GARRE1, GAS6, GATAD2A, GBE1, GCNT2, GDI2, GHR, GIPR, GLIPR2, GLIS2, GLIS3, GLT8D2, GNAQ, GNAS, GNB5, GNG2, GNPTAB, GOLGA4, GOLGA7, GOLGB1, GPR137, GPR137C, GPR162, GPR176, GRB2, GRHL1, GRIK2, GRK5, GSK3B, GSN, GTF2E1, GUCD1, GUCY1A2, GULP1, GXYLT2, HDGFL3, HDLBP, HECW2, HEG1, HERC6, HES1, HGSNAT, HHIP, HINT3, HIPK3, HLA-B, HLCS, HMCN1, HMGA2, HMOX2, HOMER1, HOXC8, HPS6, HRH1, HS2ST1, HS3ST1, HTR7, IDH3A, IER3, IER5, IFFO2, IFNAR1, IFNGR2, IFT46, IGF2BP2, IGF2R, IGFBP3, IGFBP4, IKZF2, IL13RA1, IL17RA, IL17RD, IL4R, IL6R, IL6ST, INKA2, INPP5A, INPP5F, IPPK, IQSEC2, IRAG1, ISG20L2, ISM1, ISOC1, ISOC2, ITGA1, ITGA11, ITGA4, ITGB1, ITGB5, ITGBL1, ITPK1, ITPRID2, IVD, JADE1, JAGN1, JCAD, JDP2, JUND, JUP, KAT6A, KBTBD2, KCMF1, KCNK2, KCNN3, KCNS3, KCTD11, KCTD16, KCTD9, KDM4B, KHNYN, KIAA1217, KIAA1328, KIAA1671, KIF13A, KIF1B, KIRREL3, KLF12, KLF13, KLF7, KLHL29, KLHL36, KLHL5, KMT2C, KMT2E, KMT5A, KMT5B, KMT5C, KRIT1, KRT80, LAMA2, LAMA3, LAMA4, LAMB1, LAMC1, LAMP3, LARGE1, LARP1B, LAYN, LBH, LCOR, LDB2, LDLRAD3, LDLRAD4, LEF1, LEPROTL1, LHFPL6, LHX9, LIMS2, LITAF, LMNTD1, LMOD1, LNX1, LNX2, LONRF1, LPAR3, LPCAT1, LRIG1, LRRC7, LRRC8A, LRRC8C, LSAMP, LTBP1, LUZP2, MAFG, MAMLD1, MAN1A1, MAN1A2, MANBA, MAP1B, MAP2K3, MAP2K4, MAP3K7, MAP3K8, MAP3K9, MAP4K3, MAP7, MAPK1, MAPK14, MAPK8, MAPKAPK2, MARCKS, MARK3, MAST4, MATN2, MAZ, MB21D2, MBD5, MCC, MCEE, MCF2L2, MCFD2, MCL1, MDC1, MEAK7, MECOM, MECR, MED12L, MED13, MED28, MED29, MEF2A, MEGF10, MEIS1, MET, METRNL, MEX3C, MFAP3, MFGE8, MFHAS1, MGLL, MICAL2, MICALL1, MICU3, MIER2, MITF, MKLN1, MLXIP, MMP16, MN1, MOAP1, MOB3A, MOXD1, MPDU1, MPZL1, MRPS24, MSI2, MSN, MSRB2, MSRB3, MSTO1, MTCL1, MTCL2, MTHFD1L, MTMR10, MTURN, MVB12B, MXRA7, MYLK2, MYO10, MYO1C, MYO1D, MYO5B, N4BP2L1, NAALADL2, NALCN, NALF1, NARF, NAV1, NAV2, NBAS, NCAM2, NCEH1, NCK1, NCK2, NCOA1, NCOA2, NCOA6, NCOR2, NDNF, NDST1, NECAP1, NECTIN1, NEDD9, NEGR1, NEK6, NEO1, NFAT5, NFATC3, NFIB, NFIC, NFKBIZ, NGF, NHS, NIPAL2, NLK, NLN, NME4, NME7, NMT2, NOTCH2, NPAS2, NPHP3, NR2F2, NREP, NRG1, NRP2, NRXN3, NT5C2, NT5DC3, NTN1, NUAK1, NUAK2, NUCB2, NUP214, NXN, ODR4, OPA3, ORMDL2, OSBPL6, OSGIN2, OTUD5, OTULINL, P3H2, P4HA2, PABPC1, PAG1, PALLD, PAN3, PAPPA, PAPSS2, PAQR5, PARD3B, PARP1, PBX1, PC, PCDH7, PCDHGA1, PCDHGA3, PCDHGA4, PCDHGA6, PCDHGA9, PCDHGB1, PCDHGB2, PCDHGB7, PCDHGC3, PCLO, PCNX2, PCNX4, PCTP, PDE10A, PDE4D, PDE5A, PDE7A, PDE8A, PDGFC, PDGFRL, PDIA5, PDLIM1, PDLIM2, PDLIM3, PDLIM4, PDLIM5, PDLIM7, PDP1, PDZD2, PDZRN3, PEAK1, PEDS1, PGAM1, PGAP1, PGM2L1, PGRMC2, PHACTR2, PHACTR4, PHF2, PHF21A, PHKA2, PHLDB2, PHTF2, PID1, PIEZO2, PIGN, PIGX, PIK3CA, PINK1, PIP4K2A, PIP4K2B, PITPNA, PJA2, PKD1, PKD2, PKDCC, PKIG, PKM, PKNOX2, PKP4, PLAAT3, PLAG1, PLAU, PLAUR, PLCB1, PLCB4, PLCE1, PLCL2, PLCXD2, PLCXD3, PLEKHA4, PLEKHA8, PLEKHG3, PLEKHO1, PLK3, PLXNA2, PLXNA4, PNISR, POLR3GL, POMGNT1, POU2F2, PPARA, PPFIA1, PPFIBP1, PPM1B, PPM1H, PPM1M, PPOX, PPP1R13B, PPP1R15A, PPP1R3B, PPTC7, PRDM2, PREX1, PRICKLE1, PRKAG2, PRKCA, PRKG1, PROSER2, PRPSAP2, PRRX2, PRSS21, PSEN1, PSEN2, PSKH1, PSME4, PSORS1C1, PSPH, PTCH1, PTGES3L, PTGFRN, PTHLH, PTK2, PTMS, PTPRB, PTPRG, PTPRJ, PTPRK, PTPRM, PTRH1, PXDC1, PXDN, PXK, R3HDM2, RAB11FIP5, RAB13, RAB24, RAB27B, RAB9A, RABAC1, RABGAP1, RALA, RAP1B, RAPGEF1, RAPGEF2, RAPGEF4, RAPGEF5, RAPGEF6, RAPH1, RASD2, RASGRP1, RASGRP3, RASL11A, RASSF5, RBMS3, RBPJ, RBPMS, RCN1, RDH11, RECK, RELL1, RERE, REV3L, RGL1, RGS6, RHBDD2, RHNO1, RHOBTB3, RIC1, RIN3, RIOX2, RND1, RNF144A, RNF144B, RNF145, RNF180, RNF185, RNLS, ROBO1, ROBO2, RPAIN, RPS6KA2, RPS6KA5, RRAS, RSPRY1, RSRP1, RTL3, RUNX1, RUNX1T1, RUVBL1, RYK, S100A10, S100A11, S100A13, SACS, SAMD12, SAMD4A, SAMD9, SAR1A, SATB1, SCAF1, SCD5, SCMH1, SCP2, SDF4, SDK1, SEC24D, SEC61A1, SECISBP2, SEL1L, SEL1L3, SELENOS, SEMA3A, SEMA3D, SEMA4F, SEMA5A, SEMA7A, SERGEF, SERPINE1, SERPINH1, SERTAD2, SETBP1, SETD3, SETD5, SETD9, SF3B2, SGCD, SGCE, SGIP1, SGMS1, SGTB, SH2D4A, SH3BGRL2, SH3BP4, SH3PXD2A, SH3PXD2B, SH3RF2, SH3RF3, SHARPIN, SHROOM3, SHTN1, SIAH2, SIK2, SIM2, SIMC1, SIPA1L2, SKIL, SLAIN2, SLC11A2, SLC17A5, SLC1A7, SLC20A2, SLC22A5, SLC25A22, SLC25A43, SLC2A1, SLC2A13, SLC2A8, SLC30A9, SLC31A1, SLC35G1, SLC37A3, SLC38A1, SLC38A2, SLC39A11, SLC39A8, SLC41A2, SLC4A4, SLC7A6, SLC8A1, SLC9A1, SLC9A8, SLCO2A1, SLMAP, SMAD2, SMAD3, SMAD6, SMARCD3, SMCO4, SMIM14, SNAP23, SND1, SNTA1, SNX15, SNX24, SNX27, SNX29, SOCS5, SORBS2, SORCS2, SORL1, SOS1, SOX9, SPARC, SPATA6L, SPIDR, SPRED2, SPRY1, SPTBN1, SPTLC1, SRC, SRCAP, SRGAP3, SS18L1, SSH1, SSH2, SSPN, SSUH2, ST3GAL1, ST3GAL2, ST3GAL3, ST6GALNAC3, ST7, STAC, STARD8, STC2, STEAP1B, STK38, STK39, STK40, STT3B, STX12, SUFU, SULF1, SUMF1, SUSD6, SUV39H2, SVEP1, SVIL, SYNE1, SYNJ2, SYNPO, SYNPO2, SYTL2, TAB2, TAB3, TACC1, TADA2A, TAF4B, TANC2, TAOK1, TBC1D1, TBC1D22B, TBC1D2B, TBX2, TCF4, TCF7L2, TCOF1, TECPR1, TECPR2, TENM3, TESK2, TET2, TET3, TEX2, TFEB, TGFB1, TGFB2, TGFBI, TGFBR2, TGFBR3, TGOLN2, THSD4, TIAM1, TICAM1, TIMP1, TLE1, TLR1, TM2D2, TM4SF1, TM9SF4, TMC7, TMEM150C, TMEM156, TMEM165, TMEM171, TMEM182, TMEM184B, TMEM223, TMEM245, TMEM248, TMEM44, TMEM45A, TMEM63C, TMEM87B, TMEM8B, TMTC1, TNC, TNFAIP8, TNFRSF10A, TNFRSF10B, TNFSF12, TNIK, TNRC6C, TNS1, TNS3, TOR1AIP1, TOX4, TP53I11, TPCN1, TPD52L1, TPP2, TPST1, TRABD2A, TRAK1, TRAM2, TRAPPC9, TRIM38, TRIM56, TRMT9B, TRPC4, TSC22D3, TSPAN18, TSPAN3, TSPAN5, TTC17, TTC28, TTC7A, TTLL11, TTLL4, TTLL7, TUFT1, TXN2, TXNDC5, TXNIP, TXNL4A, UBAC2, UBALD2, UBASH3B, UBE2E2, UBE2F, UBE3B, UBL3, UBXN11, UGCG, UNC5C, UQCC1, UQCC6, USP10, USP22, USP31, USP46, USP47, USP53, USP9X, UST, UTRN, VAC14, VANGL1, VASN, VEGFC, VEZT, VMA21, VMP1, VOPP1, VPS13B, VPS13D, VPS41, VSTM2L, VTI1B, VWA8, WARS1, WASF2, WASL, WBP11, WDPCP, WIPI1, WIZ, WLS, WNT5A, WSB2, WWC2, WWTR1, XKR6, XPNPEP1, XPO6, XXYLT1, XYLT1, YAE1, YAF2, YIPF2, YIPF3, YPEL5, ZBED11, ZBTB22, ZBTB7B, ZC3H12C, ZDHHC13, ZDHHC14, ZDHHC7, ZER1, ZFP64, ZFP91, ZFPM2, ZFYVE9, ZKSCAN1, ZMIZ1, ZNF302, ZNF365, ZNF462, ZNF529, ZNF532, ZNF546, ZNF605, ZNF608, ZNF609, ZNF641, ZNF703, ZNF704, ZNF710, ZSWIM4, ZYG11B
Column: 41467_2019_11510_MOESM8_ESM.xlsx-Sig_Down_Hs578T_-_NFkB-Gene_Name
Caption: genes DE upon PAK4 knockdown (Fig. 5a and Supplementary Fig. 5a and Supplementary Data **5 an**)  Supplementary Data 5

Paper: PMC6689091 (part 4 of 4)
